Paper: PMC7680133
Gene lists read by software from the paper's tables and supplementary files (Rummagene). Names were converted to human gene symbols, whatever the organism studied; row order is not kept.

Column: 41597_2020_754_MOESM1_ESM.docx-1-Sample
Caption: published articles describing the results of RNA-Seq data derived from corneal endothelium (Supplementary Table **1**)  Supplementary Information
Genes (5): PSMD1, RPS16, RPS20, RPS23, RPS28

Column: 41597_2020_Article_754.nxml--Sample_ID
Caption: was thawed at 37 °C and incubated for 5 minutes at room temperature. Chloroform (**1**)  Sample informationRIN†S1S6S8S16S20S23S28
Genes (6): PSMD1, RIT2, RPS16, RPS20, RPS23, RPS28
